Source: Rummagene, which extracts columns of genes from supplementary tables. Genes are given as human symbols even where the study used another organism, and not in the table's order.

Genes (686): TAP1 TRIM8 PTGER4 BRCA1 ILF3 GPNMB ELAVL1 CARD8 ZC3H12C RB1 STAR STAT2 DRD2 UBE2I KDM1A EIF6 ZC3H14 OTX1 MAP2K3 BAX PSEN1 RNF215 SPI1 HVCN1 PRDM16 PRDM1 TUFM PROM1 IRGM KDM4A TYK2 CD274 BICD2 TNFSF14 JAK2 ARID3A HSP90B1 TNK1 SH3TC2 HERC5 CD14 TP53 ACKR2 ISLR CYP7B1 OPTN GLB1 PCBP2 RPTOR TSC2 IRF2BP2 UFSP2 GRN CEP131 SREBF2 NTRK1 CHUK DKK1 FSCN1 PLK4 WT1 ABLIM3 TKFC PPP4C PFKL HSD17B12 LDLR CITED2 DDX5 LAMA4 MIF FASN KLF7 IFNAR1 IRF3 AURKAIP1 PSEN2 LRBA ABCD1 PTPRR SIRT5 MSR1 IFNA5 BRD2 IKZF3 PRKN TRIM5 PIK3CG PTPRE MMP3 TXNRD1 CDKN2A TSPO ZBED2 BCL2A1 FFAR3 ITGAV TFRC IL12B TTPA IFIT1B RIGI NCOR1 MMP14 IFNGR1 IRF9 DUSP1 NPR1 IRF8 TERT BHLHE40 NFE2L2 ERMN ACOT8 CEBPB SASH1 LMNA PHLDA1 TAFAZZIN SELENOK ISG15 HNRNPU IFIT2 RNASEH2B FAM117B VIM ELOVL3 KDM5A BANF1 PIAS4 RRAS2 CLU KIT LUC7L3 SLC13A1 FMN2 BARX1 CARD9 AREG RITA1 PIK3R2 PRKCD FBXO45 DOCK8 TIRAP JAK3 TRIM60 COPA STAT3 ANP32A INPP5D CCND1 THEM4 PAX6 F2R NFKBIA PLK2 AHR ENPP1 NONO PCSK9 SKAP2 IFNG PIK3CA TREM1 TRIM42 PRL IFNL2 MAPK7 IL33 ATP1B1 PLCG2 DDOST ETV3 IFNA7 RNF187 THPO BTK MID2 IFNA8 PPP2CA FLT1 S100A8 TYRO3 IFNLR1 CARM1 NPC2 TAX1BP1 CCR9 RNASEL SOCS3 PLAU PTPN2 TRIM50 EIF4E IFNA4 SIRT1 KDM6B NLRP11 ZNF395 RARA MLST8 SLC9A3 ETV6 SCARA3 EIF4EBP2 MYD88 S100A9 S100A6 IRF4 RPL13A MYCN UNC93B1 IFNL1 FCER1G NSD2 PPP4R3B GAB3 KEAP1 NLRP3 DUSP9 STK11 HRG TYROBP TRIM14 NFAT5 ANKRD42 MAGI1 SIRT2 ORMDL3 IRF2 TAL1 SIKE1 SUMO3 RICTOR ZBTB10 NOD2 NOS2 EGR3 RELA FADD VCAN EIF4EBP1 ATP6V0D2 VHL ACLY NPM1 CXCL12 LAMA5 XBP1 PROCR GUSB CDK3 IRAK4 COPS5 LTBR TNF TRIM13 HNRNPAB BAK1 IMMT NKX2-3 TRAPPC1 PAF1 SENP3 SPARC TGFBR1 USP8 UBA7 NDUFB2 UPF2 RTCB MAP3K7 ACE2 GSR TLE3 FANCD2 TAPBP NRAS TNKS2 ADORA2A PTPN11 TSPAN5 MUC1 IFNL4 SAFB TNFAIP2 ZAP70 STAT5B GNA12 MYC NFKB2 PDLIM2 TASL FABP5 AIM2 SPRY4 BAIAP3 NR1H2 IL27RA KMT2D UQCC3 PARP1 ATAD3A ADCYAP1 ZC3HAV1 SMARCA5 USP36 TRAF3 SIGLEC8 TREX1 NPC1 RDH8 CSF1 IFNA6 PARP14 MOV10 ZBP1 IRF5 TGM2 SRSF2 HRAS TRIM36 TELO2 PTPRH TRIM66 MED6 RUNX1T1 CD40LG TRRAP SLFN12L TRIM24 PRKCA ITPR2 CAB39L PPP1R9B NGLY1 SUMO2 NR3C1 BNIP3L TIMP3 ATXN3 ITGAM CD40 STAG2 ESR2 IKBKE TBK1 HSPG2 GNA15 CASR DUSP11 DNASE2 IFNB1 CNOT7 MAVS YOD1 TIA1 SHARPIN ABCA1 ARIH1 NEK7 CLUH JAK1 TRIM21 NAMPT SYK MAPKAP1 FKBP10 DPP4 PGR APP SIGLEC9 CRKL LMO2 TSPAN14 FZD9 PTK7 MAST2 MAP2K6 MAP3K8 SLC19A1 ARL5B PRR5 CGA XRCC6 UFL1 MAPK1 LEF1 RXRA TNFSF11 HCAR2 IFNAR2 EIF4EBP3 THAP1 USP21 CLOCK RARB SCARA5 TSPAN15 USP22 CGAS IRAK3 RPS6KB1 POR TSPAN17 PIK3R1 IFNA14 POLG2 ATF3 ZNF106 TNFSF10 SERPINA6 COLEC12 IL1RN JUNB CREBBP CLPP CD247 PRKCI NFKB1 UCHL1 PNPT1 RUBCN SOCS1 CHD1 STAT4 OSMR SMAD4 DAG1 DYSF NTNG2 ABCD2 GRIP1 GPLD1 SPIB TRIM61 USF1 COP1 HMG20A ESR1 GAPDH TCF4 MGA TMEM120A MAPK9 CLIC4 TRIM67 ABCA4 GAB1 OSM JMJD6 PF4 RPSA RIPK2 INSR SP110 LRRC8A SALL4 PRODH UBR5 IL10RA TSC1 CPT1B PLAAT4 IL4 MAPT RNASEH2A HDAC8 SLC35D4 CBX5 IKZF2 CADM1 EXO1 OASL CD276 CD70 IFNA10 IKBKG FBN1 IFNA21 MAP4K4 LARP1 TET2 RNF216 WBP2 SATB1 EBF1 GDF9 CASP1 XRCC4 RBPJ EOMES RAG1 RXRB DPF2 CTSG IL27 SNCA SQSTM1 UCP1 STING1 LRRC8E KLRC2 CREB3 NOTCH3 SOD1 TSPAN10 CSF3R UBAP1 CCR2 PPP4R3A CASP8 HMGA1 FLT3 HDAC11 SLC15A4 CDK4 TARDBP NF2 ZNF652 TLR4 IKBKB PRKCG TICAM1 DTX1 WDR62 FHL2 ADAM21 HSPA5 TRIM47 IL21 CNTF AIRE PRC1 FCGR2A ABLIM1 APOE RNF135 RPS6KB2 TLR7 IFNE NLRC5 IKZF1 FEN1 TNFRSF11A WNT2 TRIM58 ERBB3 ACOD1 RBM10 CTNNB1 JAM2 EBI3 PTEN FAS FAHD1 NEK6 EYA4 TANK SCO2 DYRK1B ADAR ARHGAP21 ZNF433 IFNL3 APOBEC1 RBM5 MERTK DHRS9 EIF2S1 TRIB1 FOXC1 SAMSN1 NCOA2 MPST PTGDR GRIN3A CD44 CELSR3 PRKAA2 BRAF SGPL1 SUN3 IFI16 ERBB2 ABLIM2 MSC RAG2 DENR BLVRA MRTFB STAT6 PTPRJ MEF2A MARCHF2 IL1B FOLR1 IL5 FGF10 CHKA MKNK2 RBCK1 PML DGAT2 IFIH1 RTL1 TICAM2 NME2 QKI APBB3 RIPK1 KRAS FOXO4 ZNF598 HAX1 IFNA2 AKT1 NKRF IFITM3 EDN2 SERPINE2 TRIM9 TEAD1 KCNJ10 POU2F2 GIP ETV7 HDAC4 CLEC12A PRKAA1 XRCC5 TRIM38 ITGB2 UFM1 IL6 SGPP2 IFNK TAB1 RACK1 STK10 PARP9 MRGPRX3 RUNX1 IFNA16 MARK2 CSF3 DDX3X SMO ING4 IFIT1 USP18 EIF2AK2 STAT1 XRCC1 ALDH3A2 IRF7 TRAF7 KPNA2 NR1H3 HNF4A GFER CAT IDO1 NDRG3 TLR9 DHCR24 LDB1 RC3H1 CNTNAP4 PROKR2 NFATC2 IL2 SIDT1 BACH1 NLRX1 IRF1 TWIST1 HBB ROR1 CDK5 ARFRP1 TSPAN33 IL2RG HSF1 TLR3
Column: media-4.xlsx-IPA_upstream_regulators-2000-2024_QIAGEN_All_rights_reserved

Paper: PMC11071490
